Gene lists read by software from the paper's tables and supplementary files (Rummagene). Names were converted to human gene symbols, whatever the organism studied; row order is not kept.

Genes (1291): HM13, GPRC5D, RP1, LFNG, MBD2, SLC43A2, MEI1, KIF5C, RNF157, EIF4G2, NSG2, FNDC10, SCAPER, ADRB2, SDC1, PIM3, RERE, ZNF593, FEM1B, MC2R, CADPS2, KIF5B, HINT1, SCARB2, TAGAP, PIK3C2B, DAPK1, SEC24D, ZNRF4, TMC6, PRICKLE1, ECSCR, PLB1, CIMAP1D, PAK6, PURB, CAND2, OTUD7A, INTS9, EAF2, ADTRP, ZFR2, CELA1, EPB41, RSPH1, ZNF516, ACBD3, C1orf21, HDAC4, TSHR, GLRX, ABHD2, EDEM2, PCOLCE2, P2RY6, IL6, FMN1, SPAG6, BSX, RHOQ, IL27RA, ABCA1, PLPP7, GPRIN3, SIAH1, ZMIZ1, TFR2, GNB1, CRISPLD2, ZZZ3, CCDC17, SLC2A5, NPR1, ADARB1, JCHAIN, MRPS27, TOR4A, CHSY3, CD28, SYTL3, SYNE1, UNC5A, BIK, EXOC4, ORC4, EHD3, MC4R, GPBP1, PTP4A3, NKPD1, RUNX1, LAMA5, ZNRF1, BHLHE40, IL17B, VOPP1, ADD3, H2AC1, RBM47, TOR3A, PDE7A, NOD2, SMAD7, SPECC1, SEC14L1, ANXA13, ADH7, NCEH1, ORAI1, IGF2BP2, CCSAP, CD247, BORCS7, TMPO, BMP8B, JMJD1C, HIPK2, MRGPRD, DOCK10, SFMBT2, NIBAN1, ITGB5, MOB4, BCL11A, ITPKB, CDIP1, CCDC85A, THNSL2, SLFN12L, PARD3, MED13L, GREB1L, NKD2, NEDD4L, DNAH12, ETV6, AKAP19, TXNDC2, TET2, SFTPC, STRBP, STRADB, RRBP1, VARS2, DOCK9, FERMT2, CORO1C, EXT1, ORC2, THEMIS2, ALPP, HES5, PRKG1, TMEM221, TTLL13, DENND3, BZW1, MYB, KLHL6, ZNF217, SPATS2L, DMRT2, BLK, PACSIN2, TRIB2, RBMS1, TIMP2, TNNT3, PRDM5, BFSP2, FER1L6, SEPTIN9, RNASET2, PIGP, CYBRD1, MFAP3L, RBFOX2, ARHGAP12, TNFRSF19, KANSL1, BMP8A, CPTP, CLRN1, CNDP2, LRRC74A, CD1D, CEP85L, PKLR, MRTFA, MCTP2, F12, KCNS3, GSDMB, HSD11B2, KIF13B, MYO6, NT5DC2, PLD6, SLC47A1, PRDM15, ADIPOR2, MARCHF6, ZFYVE21, KIAA1755, ITGB2, INF2, ERC1, USO1, FYB1, ZNF827, UPK2, CAPRIN1, EFCC1, MCC, TEX35, NEU3, ZEB2, RNF168, UCK2, SEL1L3, SLC36A2, TAOK1, NIPAL3, FBXW8, ARHGAP15, CCNY, SLC15A1, MRLN, USP18, CELF6, PLPP3, LAP3, IFNGR1, UGGT1, MNT, GRIK4, NKX2-5, SPATS2, SLC75A1, TENT5C, SEMA4D, SLC11A1, NECAP1, EVI2B, KDM7A, SLCO4A1, TREH, LRIG1, MFSD2A, RAB1A, GFPT2, ANXA6, PLCL2, ACADS, SLAMF1, RALY, ZSWIM4, ST3GAL5, ACTN4, KCNN3, TTC28, EML4, PRICKLE2, ERAL1, TBC1D1, RELL1, NCAPG, ATP8A2, SLC8A1, C2orf42, RNF213, GAL, YWHAE, STT3B, SHROOM3, SCUBE1, NEK6, WIPI1, NFATC3, SNX29, EHBP1L1, CSF2RB, FOXP2, ZNF532, CSGALNACT1, TMEM63A, SHMT1, ZDHHC22, INTS13, KCNA3, FRMD6, ANKRD13A, EEIG1, MSI2, CSTB, TLE4, RPS27A, PIK3AP1, ARMH4, ACKR3, ARID1B, BCAS3, ATP10B, TMEM184B, PHLPP2, SH3BP5, STK17B, SECTM1, GTF2I, FAM193A, PIK3CD, MOSPD3, SPEM1, RGS19, RASA2, HYDIN, GPATCH11, LAMC1, CHST12, AMPD1, SH3GLB2, ESR1, HECTD1, CNTN5, FRZB, UTRN, LRRC41, IFNAR2, DENND6B, BTN3A1, FKBP5, HSF2BP, CNR1, RAP1GAP2, PLEKHO1, GPR146, B4GALT2, SERPINB6, FGR, ELFN2, DOCK6, PDIA4, BAZ2A, GFOD1, RNF175, MORF4L1, CD180, PACS1, MBP, NFIA, MB21D2, PPP1CC, KCNQ1, LIMS1, ST3GAL1, ALPK3, CRYGN, NXPH3, PPP2R5C, CELF2, TMSB10, ILF3, CLDN23, P2RX4, ZNF511, FOXN2, SRC, NR3C1, BMP6, RRAS2, CDHR3, KIAA1217, TMEM178A, ARID5B, NFE2L3, FOXI3, CNTN4, MLXIP, ERBIN, BICD2, FBXL20, MAPKAPK2, PIK3C2A, ITM2B, PDK1, CDC50B, CACNB1, HRK, ASB13, FUT8, SCAF8, PTGIS, ZNF280B, TMEM200A, PLEKHA8, BCAR3, SIX2, B9D2, FAM117A, CPNE7, ETS1, CDH24, NFATC1, KIAA0930, GON4L, TBXAS1, SLC26A8, UBE2G1, LSM2, CD300A, JHY, HAPSTR1, ANKRD60, NAA15, ST6GAL1, TMEM156, SH3BP2, TNFAIP2, NXN, PRR5, FAM53B, ART1, ITSN1, TXNDC16, GLS, KCNMB4, NRTN, TLE3, FGFBP2, ABRAXAS2, C4orf51, EXOSC4, PRM1, SPON2, ATF6, WASHC1, UNC93B1, KCNK7, WDFY1, RCBTB2, UBE2QL1, RCSD1, LY86, PIP5K1B, TRAP1, TRMT9B, XPNPEP3, NCK1, ARHGAP42, SH3RF3, ANKHD1, PIP4K2A, ADGRA2, ABHD12, TIAM1, SPATA32, CHGB, SUSD6, CEP170B, TRIM35, FAM107B, LRRC8B, RPL31, EEF2K, YARS1, DRAM1, ZFAT, ZFAND6, APOBEC3B, ALDH2, CHD7, KAT6A, CLMN, LAT2, SLC7A5, NANOS1, RASGRP3, CR1, WNT5B, HMX3, CYP2J2, PAX5, TOP1, PPFIBP2, ADCY7, CDH9, CSNK1G3, BTG1, FBP1, GABRB3, MAN1A1, TP53INP1, RAD17, RAB27A, ANKRD44, KBTBD8, PIK3R5, LATS2, SREBF2, REL, SMAD3, PUM1, PLA2G4A, TRAK1, CMTM7, GREB1, RIPOR2, FLT3, VDR, MYL10, XYLT1, LEKR1, DNAJB9, ETV7, PTK7, HSPA5, OSBPL10, PRKCA, GRK5, TC2N, GSKIP, LTBP1, COG6, FXYD5, ARRDC5, CPEB3, HOMER1, TCF19, MSL2, WASHC4, ADAMTS15, GYPC, PTPRJ, PIK3R2, PLAAT2, FAM114A1, LYSMD4, RAB3A, MOXD1, XRCC2, PIK3R1, NDUFV2, ZBTB20, SH2B3, ACY3, MGAT3, SULF2, PREX1, C11orf24, FNDC3A, CD70, AIRE, ZDHHC14, NKX6-3, KRTAP4-3, ADGRA3, RFC3, MERTK, TET1, CDC42EP3, PNPLA1, SCYL2, GCGR, PHF3, GPR141, AHNAK, FCGRT, ZBTB16, MAP2K1, STXBP6, GFI1, TMEM121, SPSB1, TRERF1, NPTX1, EPHA6, SP1, HIPK3, KRTAP5-11, SPATC1, C1GALT1, LRRC31, P2RX2, APLP2, SYNE3, SELENOS, HS3ST4, SAMD12, FAM124B, TNIP2, CHD2, TNFRSF13B, SOS1, PLAC8, LAPTM5, CCDC88C, EPS8L3, TGFB2, CACNA1G, RAB11FIP1, UBE2K, NHERF1, NPAS4, DLGAP5, ST3GAL6, RASSF3, NCK2, TXLNB, PRKCE, TLE1, MAML2, UGCG, MED16, ADGRG1, TNKS, WIPF1, SPDEF, TMIE, PIK3CG, DDR2, FOXK1, C10orf105, MPV17L, GGT6, ADGRG5, TMEM60, INPP5A, GIMD1, FGD4, NUMB, KCNJ4, ADAM19, SNX9, ZFTA, HDAC9, SH2D3C, TRPM4, E2F3, WDR83OS, GRB2, SLC38A2, ANP32A, OSBPL3, SIAH2, IHO1, ATP2A2, PTX3, HACD2, CDKN2C, ALOX5, NAMPT, PACSIN3, P2RX5, ARID2, MTDH, EBF2, HSPA4L, ZIC2, LRP5, C12orf43, SEMA4B, DIP2B, CCL1, QPCT, DST, USP46, KLF6, RSL1D1, TBCEL, UBP1, WBP1L, BMP2K, SKI, GADD45A, NCAM1, SPTBN2, JUN, CREB3L3, HMOX2, CARS1, FCRL1, GNG7, AAMDC, GAS2L1, ATF7IP2, FBXW7, SEC61A1, SIK3, HS3ST1, AEN, H2AC25, EPS15, STAT1, ATP2A3, CDK6, CLIC4, ANKRD16, ATM, PKP4, PECAM1, SEPTIN11, GFPT1, BID, CLEC17A, CIROZ, ITM2C, RHOH, PALM2AKAP2, ZNF787, F2RL3, JAK3, MAGI3, NMUR1, LARGE1, INSR, MEF2B, FLI1, POFUT3, DNAJC5B, ABCB9, SLC16A14, SESN2, RAB2B, GCNT4, ESR2, AKIRIN2, IFI27L2, ERGIC1, FNBP1, PLEKHH3, SLAIN1, PWWP2B, SPRED2, ASB2, CXCR4, GPR152, ROR2, CNGB1, MTMR14, IRF1, MAP3K5, GRPEL1, RGS9, TPP2, MYO3B, ASPNAT, FBXL22, STOM, ATF5, TNFAIP8, LDB1, TULP4, MYO5A, SEMG2, SLC12A6, RAPGEF1, IL10RA, METTL9, CSGALNACT2, MAP3K19, MAP6, ARHGEF3, TADA2B, PKP2, EP300, TRAM2, TSHZ2, TMEM119, TTC9B, COBL, LCN12, ANKRD35, ABCG2, CKAP4, RAE1, NOTCH1, JAK1, GJA4, CCDC18, SLC17A5, CABLES1, PPP1R16B, GPR21, MAP1LC3A, COTL1, SRD5A1, TRANK1, IDNK, UBE2N, NFIC, SPAG4, EEF1A2, NAV2, HSD3B2, CLDN14, ANKRD12, SP140L, BCAT1, CHST15, IL5RA, STK10, PPP1R2, AGO2, LRRN2, TRIM13, MAP4K4, UBE2H, NTN5, MGAT1, CDH17, TTLL7, RUNX2, NOL4L, RBM20, COL8A2, VEGFC, EPC1, NBEA, TGFBR2, MED7, ANKRD23, SLCO3A1, SBK2, PLK5, KMT2E, HGF, RGCC, ZNF410, CHST2, GTF2F2, FAM13A, GCAT, SSPN, MTUS1, ADNP, TFDP1, FBXO11, ITGB7, CTHRC1, NES, CIMIP6, GPR132, METTL23, ITPRIP, ANO5, RFESD, DNAJC3, MTMR12, INPP4A, PDE4D, AXIN2, ERI2, TARBP2, PTGS2, RANBP9, ILDR1, DUSP4, MDM2, WNT4, ARHGAP31, MANEA, C3orf70, YWHAH, TAS1R3, CRTC1, DCC, ATP7B, SSTR3, CYTH1, IRAK2, EMILIN2, TBC1D2B, LDLRAD2, NBL1, TRIL, METRNL, CCM2, CTNND2, PDXDC1, PELI1, DOCK8, INPP5D, CYRIA, NME4, MACIR, CNP, WNT5A, BTBD3, ISY1-RAB43, UBL3, FAN1, DIRAS1, AFF1, TMEM59L, MRPL22, SFXN1, ADAD2, PVR, PLEKHH2, LMNB1, WNT16, CLINT1, AJAP1, WBP4, DENND1B, CDK13, ZSCAN10, STARD7, HVCN1, EHD1, C9orf153, PALD1, KAT6B, CD9, IQSEC1, CALML4, RHPN1, DEGS2, RAPH1, ANKRD33B, TSHB, FA2H, MRPS14, FOXP1, LRRFIP1, SLC25A42, OR4F6, CAMK2D, FAM78A, LY75-CD302, USP6NL, IFFO2, DKK1, MGLL, BCL2, SMIM20, KIF3B, GRTP1, COPZ2, TPMT, ASAP1, NPAP1, SMG6, ACVR1C, ZNF710, CHIA, ARID1A, PARN, P2RY1, IL17RA, FAM43A, DLGAP4, POU5F1B, CCND1, CELSR1, ME2, GAB2, CARD11, RPN1, MYO1E, SH2B2, SMOX, ARMC2, EYA2, FYTTD1, GLCCI1, PPP1R12A, CARD19, EDNRB, RAPGEF2, KCNN4, MAGI2, RILPL1, SAMD11, RILPL2, PRKCB, AKAP1, SLC49A3, LAX1, CARMIL1, ABHD8, LIMD1, SPACA3, NFATC2, SEMA3B, DARS1, ADAP2, TMEM150C, UQCRHL, PDZRN4, FOXC2, PTPRG, PTPN1, EIF2AK4, QSOX2, APBB1IP, WSB2, ADCK2, MTSS1, CCL24, NCOA7, NAA16, GAB4, TBL1XR1, CYP20A1, BICD1, PMEPA1, WNK1, ASPH, TNNI1, TLK1, KIRREL3, PPM1J, SEPTIN10, SIPA1L3, MINDY2, SMPD3, CLUL1, DCUN1D1, ANKRD28, SPN, LEMD1, RCC2, AAK1, MORC1, SLC29A4, HPCAL1, SMAP2, AGPAT3, FBXO46, CMIP, ST3GAL2, GPR88, PUS7, DNM1, MIXL1, GJA3, PLCG2, GPR183, MPRIP, GHRH, ANXA11, CCND2, VIPR2, CISH, SATB1, RASSF6, SMAD2, BCL2L1, CXXC1, CRTC3, RNF144B, PTPN2, HBA2, ESCO1, PGF, ST13, DIPK1A, ATP5MG, TTC39A, IMMT, USP15, OR5K1, FAM124A, IFNG, B3GNT2, CMPK2, AKNA, RPLP0, CCDC154, GPR160, ZDHHC7, ZNF639, KIF26B, EZR, ANKRD55, EXOC3L4, KCNAB1, CREB5, LHPP, ELMO3, CAMTA1, NCOR2, PDLIM3, HSPA2, KBTBD13, LRRN1, ZNF608, S1PR4, TMEM52B, IL6R, HNRNPLL, PPP1R3C, SHD, PRAMEF15, FHAD1, P2RX7, CAPN2, CPNE5, OCSTAMP, CACNA1A, CIB3, TEX29, SMAD1, SLC1A4, KLF13, RAPGEFL1, GMDS, KMT5B, ELMO1, ALPK1, SLC44A2, PITPNC1, NSD2, B4GALT1, GATAD2A, ARHGAP25, FKRP, KIAA1549, SAMD7, SDHA, BHLHA15, NGLY1, KIT, ZAP70, RIC1, ENPP6, CD200, CNTN1, C19orf18, NDUFAF2, WDR82, FBXO16, CPT1A, NRXN1, KCNMB2, DUSP6, ADGRD1, NUFIP2, NIPBL, CNPY1, DNAI7, TTC7A, TNS3, TNRC6C, GYPB, BTNL3, NME8, C1D, IRS2, PLEKHA7, CAMK1D, KIAA0040, CDH1, RAB30, BASP1, RNF24, JDP2, SLCO5A1, CFAP92, DHX58, BBS2, BBOX1, GRHL3, PCED1B, HSBP1, BIRC3, SMARCC1, GLDC, RFT1, YTHDF2, SCAMP5, TCF3, CENPE, VMP1, TRAF3, ADAM17, NDFIP2, MAPK1, TAF4, ABI1, RAB37, HLA-DQB2, SLC7A7, AKAP13, CDC42, RASSF5, YPEL2, NDNF, CHST9, KDM8, MYBL1, TLL2, CIB4, STAP1, ITGB4, LPIN2, ARHGAP23, CRYBB1, FCHSD2, CRYAA, SLC11A2, SYNE2, CDYL, DGKD, ADSL, STK38L, LAIR1, TAF5, RMI2, MYO1F, DGKI, LAMA2, STON2, MUC5AC, TUBB8, GRIN2B, NAP1L5, KLB, ARL4C, ITPK1, GP9, RPF2, POU2AF3, LDLRAP1, NUCB1, GALNT12, TTLL8, UST, IFIT1, SBDS, NMRK2, LAMP5, ITPR1, STKLD1, HSP90B1, SMOC1, PDIA3, LDLRAD4, C21orf91, PLEKHA2, CFAP54, RYBP, IQGAP1, ZFR, TNRC6B, ACACB, MBNL2, GAS6, TMCC3, TUBD1, LRP2BP, PMCH, HCN2, TMEM243, MAP2K6, CHST11, POMGNT2, UMAD1, CD44, DPEP2NB, TCF4, SPTBN1, PPCDC, SLC12A8, RXRA, ABL2, RRAGD, UBE2E2, SLA, XKR9, UBE2B, BCAS1, ADRB1, MZB1, EIF4G3, TXNDC11, MKX, PDE4B, BLVRA, LRRK1, GLI3, ITGA8, UGT2B10, SIPA1L1, AQP12A, SYNM, AKAP12, ZNF853, CLIP1, ITPR2
Column: 13148_2020_953_MOESM1_ESM.xls-2_5hmC_regions_scores-genes
Caption: We studied a cohort of 40 patients newly diagnosed with multiple myeloma (NDMM) between 20**1**  Additional file 1. Figure S1: Agilent BioAnalyzer profile of a 5hmC-seq Illumina library. Figure S2: MS quantification of 5mC in genomic plasma cell DNA is independent of age and sex. (A) Dot plot of 5mC global quantification by MS in normal plasma cells from healthy donors (N=5), and of myeloma cells of patients at diagnosis (N=40). (B) Dot plot of 5mC global quantification by MS by disease stage (ISS I N=9; ISS II N=17; ISS III N=13; NA=1). 5mC (C) and 5hmC (D) dot plot of MS quantification depending on the sex of the patients. 5mC (E) and 5hmC (F) dot plot of MS quantification depending on the age of the patients. Figure S3: Survival course depending on DNA methylation (5mC) level-based separation of two risk groups of NDMM (n=20 and 20). Figure S4: 5hmC association with expression and criteria of 5hmC peaks to merge in 5hmC peak clusters. (A) Average level of 5hmC in all genes normalized to the same body length. Red line stands for average 5hmC in genes with high expression level (greater than 100 Reads per Kilobase Million (RPKM)). Orange line stands for medium expression level (between 10 and 100 RPKM). Green line represents lowly expressed genes (between 1 and 10 RPKM), and blue line stands for very lowly expressed genes (below 1 RPKM). (B) Stitching of 5hmC into 5hmC-enriched domains. The y-axis represents the number of peaks left after merging. The x-axis represents the distance between peaks to merge. Each 5hmC sample was analyzed (one color per patient). The distance 12.5 kb was chosen to stitch 5hmC peaks into the 5hmC-enriched domains that we describe in this study. (C) Fraction of overlap between 5hmC-enriched domains of this study and CpG from the Illumina 450K chip. The red bar represents overlap with hypermethylated CpGs in B cell-specific enhancers that were described by Agirre and colleagues (see Additional file 3: Methods). Blue bars represent random CpGs from the same chip. Figure S5: 5hmC allows the identification of a putative CCND2 enhancer. (A) Correlation between CCND2 expression, 5hmC at CCND2 gene body and 5hmC at the putative 5hmC enhancer across the 40 MM patients. (B) Hi-C contact map in lymphoblastoid cells (GM12878 cell line) at the CCDN2 locus showing the spatial interaction between CCND2 gene and its putative enhancer. (C) Expression of core transcription factors predicted to orchestrate core regulatory circuitries with 5hmC and RNA expression genomic data. Figure S6: MM 5hmC-enriched domains associate with H3K27ac super-enhancers. Rank ordering of the 100 strongest 5hmC-enriched domains on average in the cohort (A), in the MMSET group (B), in the CCND1 group (C) and in the hyperdiploid group (D). Color highlights domains present in only one of the ROSE plots by group. Figure S7: 5hmC signal levels at WNT5B-associated domain are increased at relapse in MM07. (A) Normalized 5hmC enrichment at WNT5B-associated domain.  [...]

Genes (6): RARA, SPI1, STAT1, KLF6, KLF16, SP3
Column: 13148_2020_953_MOESM1_ESM.xls-3_CRC_Motif_Analysis-tf; 13148_2020_953_MOESM1_ESM.xls-3_CRC_Motif_Analysis-gene

Paper: PMC7607866
